Source: Rummagene, which extracts columns of genes from supplementary tables. Genes are given as human symbols even where the study used another organism, and not in the table's order.

Genes (10): BLM, BRCA2, CHD2, DICER1, ERBB4, FANCC, HNF1A, MSH6, PRSS1, RAD50
Column: DataSheet_1.docx-1-Gene_Name
Caption: The original contributions presented in the study are included in the article/**Supplementary Material**  Click here for additional data file

Paper: PMC8435908
